Paper: PMC10352330 (part 3 of 6)
Source: Rummagene, which extracts columns of genes from supplementary tables. Genes are given as human symbols even where the study used another organism, and not in the table's order.

Column: 41467_2023_39990_MOESM6_ESM.xlsx-Fig_6a-Unnamed_32
Genes (1576): TRPS1 GALNT15 SIX4 PRSS16 KLKB1 ABCG1 MX1 CRTC3 PPP3CA MS4A1 VAV3 GFI1B SLC22A5 GPC1 PPM1K SELENOW TTC8 DUSP5 FAM168A PLEKHO1 HFE PKD2L1 ZNF595 IFI44L HOMER1 RTP4 ZNF425 RIPK1 TLR1 ANXA2 ESR2 ABHD4 SORBS1 CLVS1 KLHDC7B CAPG STARD9 DDX60L SLC25A29 MT1B PPFIA3 MAP2K6 F11R CD38 CMTR1 RALGPS1 TOM1L2 KCNC3 TMEM64 DTNB SSTR3 PDCD4 THTPA FER1L6 CDKN2C ZBP1 IL1RAP BTN3A3 B4GALT1 SYTL1 CHD6 KIF16B CCDC92 TSNARE1 VSIG10L MGST3 UMODL1 DYNC2H1 CFAP46 KCNK9 RNF24 RNF144B CDKN1A PLD2 SWT1 MAGI2 CELF2 PTMS SLC44A1 GLI3 CD99L2 RYR1 CHST11 DUSP16 NACC2 FCGBP MAP4K3 CCDC122 PDK3 NLRP4 SPIRE2 FABP6 USF1 LDLRAD3 RAB20 NUAK2 IQCN SETBP1 ZNF438 ALCAM RREB1 MT1F EML6 MYO15B BCL9L ADAM19 SLC29A3 C4orf50 GNAL PFKFB4 AHRR CACFD1 TRIM2 ZNF449 SERPINE2 OSR2 DOCK3 C1RL F13A1 ANXA4 LRP1 GPR157 ACOT11 EVL JARID2 SHFL SLC14A1 ADARB1 MROH2A MROH8 ABAT ABHD17C STXBP1 ANO10 POU6F2 FOXO3 CALCOCO2 NOTCH2 ARID3A IFITM3 RANBP17 CPM HLA-C LMNA UBALD2 CEP85L GSTM4 PRUNE2 CTBP2 SMAD6 PAPLN COL4A2 CALHM1 F8 GPHN PARP4 GARNL3 RIMS1 RIPK3 CDH4 S100A11 DCN SLC9A7 PAIP2B CFAP58 ABCB4 TMEM63B CMPK2 RHOC SLC41A1 TEAD1 XKR9 INPP4A ANTXR1 KIAA0513 AGPAT4 ANXA10 GALNT8 ACSS1 MCTP1 KCP VEPH1 KCNQ4 NOD1 LRP5 ST14 PRXL2A MEGF6 EPHA6 TMSB4X TTC21A CARD6 MANBA PML AFDN COL26A1 APOBEC3G ANXA11 DIP2C PRICKLE1 YPEL1 CACNA1E CLIP2 CDK15 TNC CLYBL CD70 SESN1 WDFY2 NFATC4 ITGB5 LMAN1L FNDC3B MOXD1 PIEZO2 SAT1 C2orf92 LDB3 SEC16B CCSAP MYO18A IGLL5 UBL3 OLFML1 SSBP3 WDPCP PRKCB P4HA2 PRKD2 PALLD GAREM1 MIOX HDAC5 VASH2 DOCK9 NDRG4 ELL2 EPN2 ARID5B CELF4 CA11 DNM1 XAF1 SNX18 FZD1 PLEKHA6 AMOTL1 ZMAT1 GMIP ERC2 RNF19A KLHL6 DMXL2 PLEKHH1 SLAMF6 LRCH1 DISP3 H2BC5 PBX1 CACNA2D3 SYNPO STAT1 DAPP1 RNF150 CCDC102B EXT1 VOPP1 ZMYND11 ACCS SLC26A11 FCHSD1 EPHX1 IL6ST ADAM22 CFLAR MARCKSL1 PXN FGD3 NPIPB11 SLC4A8 GCNT1 NR1H2 PTPRU TCP11L2 FBRSL1 NTNG2 HCK ADPRHL1 CAPN5 JAZF1 AJAP1 THEMIS2 CD68 MVB12B FAM124A PRPF40B VWA3B USP18 DGAT2 WDR45 ACVR1 DUSP6 MAPRE3 SMARCD3 THBS4 CLEC2D NCAM1 TNFSF8 NPAS3 CIROZ IDNK ITGAD SERPINA9 POU2AF2 FOCAD PDE2A PGPEP1 GRID2IP TASL RALGAPA2 POU2AF3 CCDC180 CRTC1 ZNFX1 CARMIL1 CHST15 BDNF PRKCA RESF1 RBFOX3 TBC1D16 SMIM29 ZC3H6 ECI2 STRADB CALCOCO1 MS4A12 CYTH1 CAMK2B ST8SIA1 CYTH4 CNNM2 TMEM131L RBM43 RICTOR VNN2 RASA3 P3H3 PTPN12 FLI1 GRK3 ASIC2 UBE2E2 TMEM178B STARD13 CNGA4 AKIRIN2 RIMS3 HYCC1 RAP1A DPF3 TNNT1 PRKAG2 HPCAL1 CACNA2D4 CNTNAP2 MAP3K1 SULT1A2 PPM1L NRG1 NUMB DGLUCY KLHL14 DNAJC1 SLC2A12 SLC37A1 GORASP1 ZEB2 GDPD1 JAK2 NCALD HIP1R KCNQ1 PADI2 SLC15A5 JAK1 ANO6 COLQ GPR68 LGALS9 SLC26A2 SP140 OSBPL10 MTMR3 SNX20 CPEB4 FAM171A1 WDR17 GBP3 CREB5 RCAN3 ZFP36L1 ALPK1 ARFGAP3 NEDD4 TRIM5 CFAP77 SLC7A7 RRBP1 ARHGEF6 TBC1D24 TEP1 SLC9A9 GADD45A EEIG2 C3orf18 WASHC3 ST18 IQCE SESN2 ATP4A PCTP HEPACAM2 CFAP53 CCNG2 KLF6 CA13 NMI FCHSD2 BTBD9 PTPRN2 USP12 SLC39A10 RSAD2 ST3GAL1 MYO1G AIM2 PARD3B DENND1B NOL4 SPARC SYT17 SOX9 FHIT OAS1 NEDD9 FCRL1 MVP CPQ CCDC200 QPRT CHRNA6 SEMA4F TRPC6 CAT DNMT3B MAPK8IP2 CCDC146 CASZ1 PTPRB CUTA TEX35 STARD5 SPATS2L RASSF6 RAPGEF2 LPIN1 PLXNA4 OAS2 DNAH2 IFITM2 AICDA FAM184A FMNL3 GRIK3 PRKN JDP2 FPR1 LLGL2 FCRL5 AMPD3 GPR137B ZNF862 TNFSF10 DYRK2 IQCJ-SCHIP1 GRIP1 EPHB2 LGALS1 THSD7B TMEM154 ABTB1 SLC25A43 SP140L PPP1R3B YPEL3 NIBAN3 ZDHHC11B GNB4 CNTNAP1 LRRC1 CCDC30 CTSB PHACTR2 NFIX MYH10 CCR7 AUTS2 CRPPA AMIGO2 EGLN3 NR3C2 R3HDM2 LPP BSN CHST2 NIPAL2 TRABD2A CD40 PRNP PLCL2 ASTN2 PREX1 KIZ BLNK RECK PROX1 BRI3 WDR31 MFGE8 BACH2 ACY3 IFT27 FAM151B RAB29 SUSD4 SERPINF1 SLC6A9 TBL1X ACSF2 BEX2 LEKR1 ADPRH MAN1A1 CREBRF ISG15 ZNF75D IFI27 MYD88 TMEM100 GSAP SDC3 SLC46A3 SNX24 RAB40B EYS KIF3C ZNF362 PHF11 ENTPD1 HLA-B NRBP2 NIPSNAP3A CLIC5 TSSK3 SGK3 IRF5 BBC3 MAP3K14 SLC6A8 TMT1A ADGRG2 CARD14 NRG3 KLHL29 PARP9 CD55 CYP46A1 MBP PPM1E FOXN3 GNB3 ABCA3 DDIT4 VNN1 PTPRE TSHZ2 RSPH1 SH2D6 AQP2 PFKFB3 NT5C3A PIK3IP1 SFXN5 ALS2 CCDC3 PTPRG CTC1 NIPA1 CD1C DNAJB2 LRRC37A3 MPEG1 EFR3B LMO4 ARHGAP24 FAM228B JAK3 HSPA12A PPFIBP1 PLEKHB1 TFDP2 PLXNB2 GATA4 EFHC1 ATOSA CBX7 IRF2 BCORL1 ZBTB20 PLB1 CASP10 GIPC1 IL16 ADCK1 MNDA RCAN2 SLC41A2 EXD3 CFAP70 B4GALT5 MAP3K5 SLC35D1 SCIMP PDE4B TRPM5 PTK2B GIMAP2 MKNK1 INTS6L PGGHG RGL1 SLC7A8 KCTD21 SPATA7 INSC CORO2A PBX3 ZNF467 ABCA10 IDUA SH3YL1 ARHGAP22 TRIM9 BST2 PMEPA1 PEBP4 SYT16 RGS12 CORO2B NEURL1 CUEDC1 MYO3B FCRL2 DAAM1 FRMD6 ARHGAP44 IL17RD TNFRSF11A ZYX CLGN DNAI3 CCDC184 GLYATL1 RAD51B CTIF GSN GM2A EVI5L SIRPA CEP126 ANK1 CDH13 PLCXD2 KIAA0930 ARHGEF40 ADAMTSL1 FZD2 CAMK4 ACOX2 EFCAB6 FZD7 KLF7 TPST1 FBXO39 SLC6A16 H2AC6 DOP1B B2M SMYD3 SGPP1 CRACDL MYO6 CYTH3 VPS37B GALNS RPS6KA2 CD36 DPH1 TSC22D4 PEAK1 CLXN PCCA SLC27A1 APPL2 PAK6 CCDC191 STK33 PIP5K1C PCGF5 PLEKHM3 MYLK3 TCL1A ANKRD24 DLG2 RAB8B PIK3C2B OTOF FCHO2 ODF2L CYS1 CDCP1 TCF12 SPTBN4 IFI35 PECAM1 PPP1R13B VPS8 GIPR RIN2 CTNNA3 SLC23A2 GRIK4 PMAIP1 KCNK10 ATP11A EIF2AK2 SLC2A3 SPAG1 VIPR1 HEXIM1 SERPINI1 TSHR CTDSP2 HIP1 RABGAP1L RNF213 TBC1D2 MXD4 ABCC12 SCN8A CHKB PDE4D CACNA1D PSAP BTG2 DUSP10 MSRA SNX29 CCDC9B MAPKAPK2 TSPAN5 BTG1 MOV10 JAM3 DHRS9 ARSA TSPAN14 FAM43A PLAGL1 ADA2 WWOX SLC16A4 PCNX1 ETS2 CLMB PDE1B INF2 CASP4 EMILIN2 WDR88 TMEM130 CMIP RAPGEF1 ACBD4 LGALS3BP TMX4 OAF RNF122 H6PD PRICKLE2 TTLL1 FMNL1 PCSK5 DIXDC1 DEPTOR YPEL5 CACNB3 PLCB2 HS1BP3 FIG4 HERC6 TTC39B CCDC74A ZNF101 CBLN3 GAB2 MSRB2 DLGAP4 ATP8B2 FRRS1 ALDH3A2 SYTL2 TMTC2 RCBTB1 YPEL2 RYK CSAD HSH2D SEC31B AFAP1 USP53 TSC22D3 HHAT SLFN5 FAM107B SIDT1 SESN3 RPH3A RAP1GAP2 AFF1 DPYSL5 HOXB3 GANC CADM4 CIMAP1B ADAMTS4 AGTRAP TTBK1 GNG7 AQP5 ILDR1 PLP1 PLSCR1 ABCA1 ST3GAL5 PLA2G4C MYCBPAP RHOBTB2 SP110 ARL15 ENAH SPATA1 PRKCH BNIP3L ACP6 BTN3A1 TAGAP ADD3 ABCA2 SPTLC3 MYBPC2 PABIR3 MEIS3 SCARB2 SPON2 SCAPER IFI44 DCC LBH RDX CCDC194 ERMAP OAS3 SFXN3 NOTCH1 GALNT10 TMOD2 POU2F3 IQCH PRDM15 PPP2R5B ZNF608 DLG4 AAK1 LGALS14 EFCAB12 CDK5R2 DENND5B CEACAM1 CRACD CATSPERG AGBL4 CD86 NEDD4L NHSL1 RALB MYO18B TLE3 TGFBR1 TRANK1 FAIM2 BIN1 SLC12A3 CTNNBIP1 AIG1 NBEA KANK1 SERPINB9 LIMD1 UNC13D TPK1 ZNF395 KHNYN JPH3 THNSL2 TOM1 ATXN1 IKZF3 PELI2 CD48 MACROD2 HABP4 SPESP1 SECISBP2L SPOCK2 LRRC27 CSMD1 CDK18 LRRK2 FAM13A DNMT3A JUN SATB2 ABCA7 CD1D CD72 KIF13A ANKRD7 CAVIN2 CSF2RB CDK19 ELK3 SLC9C1 ARHGAP18 CPED1 SAMD9L GRAMD1C AGR2 TOP6BL DSTYK KLHDC1 CMTM7 MAST4 FUT8 ALDH1A2 UTRN SUSD3 AP1G2 SMIM35 AFF3 SPPL2A ILDR2 TECPR2 ZNF846 BBS9 HLA-A FURIN SP100 GALC TNK2 PATL2 TPM1 STK3 TNS1 MEF2A TBC1D9 PARVG UBA7 TANC2 CNP DIAPH2 C5 ORAI2 TMEM232 MSR1 RNF212B MRO ALPK2 TLR7 KIRREL3 IL6R SUGCT CNTNAP5 DSG4 TP73 CDH23 MYO1D SCD5 TNS3 NREP GNPTAB DDX60 EPSTI1 BCL2 CDC42BPB DNAJC6 HMOX1 TMEM229B PLCD1 NCK2 PPFIBP2 NCOA3 KCNMA1 MAP2 ID3 APCDD1 RRAS ALOX5AP SNN CALCB FOXO4 SLC2A5 ITGA3 CNR1 MXRA8 PYCARD ACSS2 RIGI EPHB1 POU2F1 ZCWPW1 HMCN1 TMEM132B PHC1 CYSLTR1 PGF ZNF528 CYLD EPB41L5 APOL2 SETDB2 AEBP1 KLHL3 DAB1 PTCH1 PITPNC1 ULK1 POLI SIGLEC15 MYH7 SRPK2 PKIA PTPN22 TRIM66 LAMC1 RFX5 XYLT1 CNKSR3 WNT5A LIPA CRMP1 PNRC1 CAMP CLCN4 IFIT5 NATD1 CLMN OPTN ADGRL1 TIGIT ASAP3 SEZ6L ARSB ANKRD33B AGRN IL10RA APOL6 SLC24A3 COL15A1 BATF2 NUB1 SOS1 TMEM71 DTX3L ATP10D GLCCI1 DENND3 DHX58 RNF152 DUSP22 ADAMTS13 EFR3A FGD2 NAGK SLC12A6 BMPR2 ADGRG1 SPATA20 BLVRB SEMA6C TBXAS1 RORA IQSEC1 ATP8B1 CTNNA1 CILK1 TUBA8 ETV6 NCKAP1L CADPS MCF2L2 LYSMD2 SPP1 GATM AACS RGS6 TMEM65 BPIFA2 GPR137C IDH2 C1QTNF6 CACNA1A TYMP ZBTB38 AK9 TSC22D1 PPFIA2 S100A6 RGSL1 PLEKHG1 SERPINA11 NPC2 DNAH1 CPT1A AGBL2 ATP2B2 KCNS3 FER MX2 NRP2 FBXO32 MEI1 ZFAND3 MYOM1 FRY SYNPO2 LMO2 HBP1 MMP25 SMTNL1 PXYLP1 RELB P2RY10 SEMA4B MYO15A CALHM3 ENC1 SMAD3 NAV1 MAP7D2 MDGA1 PLEKHG7 MILR1 REL FYB1 SPTBN5 NINJ1 TMEM8B NEUROD2 ZBTB42 BTBD8 FAM81A FADS3 PHKA2 GALNT2 LAMA5 BHLHE41 GLIPR2 ROR2 SH3PXD2A NLRP1 TAFA5 IL13RA1 SIAH1 KIF13B GAPT BMP1 SH3TC1 HDAC6 C11orf68 RHBDF2 TRIM14 MPP7 ADAP2 ADGRB2 IGF2R CYRIA TRIM56 LEMD1 ACP3 RBMS1 LHFPL2 PARP10 IGSF9B ARMH1 IFI6 TRAF3IP3 RAB11FIP4 ATP8B3 PLD3 ZNF396 APOBEC3F SNPH BRPF3 JUND RUNDC3A LZTS1 AHCYL2 NDST1 ABCD1 A2ML1 GAA GSTO2 KMO PARP14 CCDC159 SLC8B1 IGSF21 ALPK3 TMEM63A CLTCL1 SH3TC2 NCOA2 MYO5C CLCN7 BCAS3 SYT9 NEK8 RGS3 RASSF4 NAV2 SYNE3 SYN2 CCDC71L HDAC11 TRAM2 CALD1 SOX30 OASL AMDHD1 FHOD3 ST8SIA4 PARP12 CXCL16 TPD52 RABEP2 ELAPOR2 SIAE AKAP6 PLAG1 PTGS1 JAML VAV2 CD74 FCRL3 HACD4 TENM4 TMEM117 CNBD2 ARLN KCTD1 MLLT3 APOLD1 SLC47A1 CTNNA2 BEGAIN RILPL1 AK8 CLEC17A CNR2 PHYH IGF1R SPACA9 PACS2 HSD17B11 BMP7 KLHDC8B PLXNC1 CLSTN3 ROBO3 CYP2E1 GRIN2B CXCR4 GALNT3 CD164 EHD4 TXNIP DAB2IP MTCL1 TNFSF15 SLC14A2 ME3 SULF2 BMF LRRC32 TRAF1 RND1 TESK2 SLC2A9 BOC ATL1 CCSER1 APOL3 C20orf96 NELL1 ARHGAP30 GPD2 TTYH3 TMCC2 NDFIP1 SH3BP5 TRIM25 MAN2A1 TLN2 LRRN2 TBC1D17 ARHGAP31 KIAA0040 ZNF703 MCF2L LARGE1 RPS6KA5 N4BP2L1 AHNAK2 CASP1 FGGY TBX15 CECR2 UNC93B1 SERINC5 MVB12A PNOC COL24A1 CHIT1 METAP1D MTHFR FAM227B TNFSF9 PHLPP1 NDRG1 FMOD ITPR1 TBC1D1 SYTL3 STXBP6 TNFRSF21 PLA2G6 CDKL5 FUCA1 SAMHD1 EPB41L1 PAM FRMPD3 CSMD2 SOX5 ZNF627 PAK1 MBD6 ITGAV MAML2 DOCK6 PRR15L SAMD13 TMEM273 POLM KLK1 MEIS1 CYB5D2 NINL BAZ2B RPS6KL1 IFIH1 TMEM163 CARD16 ZCCHC24 NCOA1 NUDT14 NAV3 DRAM2 GCA LMTK3 ZNF106 SLC25A42 H4C8 TSHZ1 RHOF EVC2 TMEM108 MBNL2 TRIM38 ADAMTS6 ADGRG5 ACYP2 PTPRM CPNE5 SLC66A3 SLAMF7 SPTBN1 COL9A2 ELFN2 MXI1 ADGRA2 SAMD9 ERN1 ZNF224 RBMS2 DISC1 HEXD TPTE2 THBS3 WIPI1 GLCE ZNF385A S100A13 COXFA4L2 PKIB OVOL3 CD83 TSPAN18 TNRC6B SPOCK1 WHRN MRTFB SBK1 ANK2 ZBTB10 GALNT17 SHISA5 SLFN13 AANAT ADAMTS2 KIF26B MCC ZNF589 C17orf100 B3GNT7 DYRK1B TSC1 PARP15 NBPF3 NEK11 SDCBP PHLDB3 SIPA1L1 RTKN HGSNAT SLC18B1 PIP4K2A CCDC40 SRGAP3 TPP1 PIK3R3 ZNF536 DDAH1 TRIM21 NEO1 CEMIP2 GALNTL6 CEP170B PINK1 ARHGAP12 RHOQ CELSR2 KAZN PTGR3 APBB2 ALOX15 PGM2L1 TSPYL2 TPRG1 FHL5 KLHL13 TRIO ZBTB18 CLIP1 HDAC9 WDFY1 KIF1B LSP1 ID2 KCNIP4 PLVAP SYNJ2 LRRC9 CACNA1F PHLDA1 SH3PXD2B KDM7A WSB2 PLXDC1 PBXIP1 LMBR1L CAMK1D IFI16 HELZ2 GSTA4 TAFA2 CORO1C EMP3 KIAA1210 CDC14B MAP4K4 IFT122 ZMYND12 AGO4 BMX LCP2 DPYSL3 MBD5 BIN2 GPR55 RORB PLXND1 SLC41A3 WNK2 DNASE2 MED13L DNAH12 FRMD4A RUNX1 LTBP2 SAMD12 ISG20 LRP10 EEIG1 GNAO1 KLHL24 MTUS2 NSG1 PSD3 DOP1A GNAQ MACF1 UBE2L6 STPG2 DNAH7 APOL1 RHBDL2 ORAI3 ABCA5 GRM1 TRPC1 SAYSD1 STAT2 CCDC171 CORIN SYNE2 TMPRSS15 FBXO15 SNAI2 STX3 LZTS3 MMD ADRB2 ZBTB7C

Column: 41467_2023_39990_MOESM6_ESM.xlsx-Fig_6a-Unnamed_40
Genes (1802): SELENOK CSTF1 TTK GFM1 ZFP36L2 RGS9 YIF1A FANCA HSPH1 POLD3 SGTA ELAVL1 PCNA DDX20 PPRC1 ANTKMT CCT6A IMP3 POLR2G MTCH2 TYMS GTPBP3 MRPL24 LIN9 PGAM1 PDCD7 HGH1 SARM1 DRG1 ZFR HSPA4 TMEM97 KEAP1 NUP153 DLGAP3 RTTN BUB1B CANX GEMIN5 MRPL17 TMEM38B GRSF1 DNMT1 METTL21A KCMF1 RABL6 E2F1 MDH2 CCDC150 SRSF3 U2SURP KBTBD8 AASDHPPT NIF3L1 ZWINT CENPM TMED2 CD3D PGAM5 NOL7 PACS1 CISD1 CYC1 NOM1 STIP1 GINS2 REEP5 KATNA1 JPT2 ESCO2 NCAPG TSPOAP1 DDX50 NLE1 ZNRD2 CDK6 RALA GLRX2 ETF1 FBXL18 HSPA14 ADISSP AAAS PTTG1 XPO4 CUL1 NDUFA10 DDX21 MRPL19 WDR12 MRPS26 SF1 PTCD2 CCDC51 AMPD2 ANAPC1 RPIA DIAPH3 BUB3 SLC20A1 ZBTB11 DHX33 AURKAIP1 SASS6 PKMYT1 MRPL13 TCERG1 FANCB SMPD4 SCO1 NAA16 PPA1 CDCA8 SSBP2 RAB7A AP1S1 FABP5 SELENOI NABP2 LDHB BCAS2 MANEAL GALNT1 LARS2 CDCA3 PSMG1 LRRC59 RNF145 UCKL1 TPGS2 RGCC COPS3 TIMM21 KNTC1 BOLA3 DDX41 CBX3 EIF2S1 TPP2 PDIA4 ZNF70 EED POLR1C ORC2 DDN ABCF2 CDC45 LIPE DAP3 DNAJC12 KIF15 H2AX KPNA6 CTU2 SURF6 HYOU1 ATAD3B TOMM22 UPF1 MLXIP USP36 TRMT44 RAD51C CHEK2 RRP1 TNFRSF10A GALE KPNA2 TOX AGPS CSE1L MYG1 NCK1 ST13 RANBP1 EZH2 MRPS7 CTNNAL1 CDCA5 NCAPD3 CDC37 FOXM1 EIF2B2 HDHD5 HSD17B10 SAE1 THEM6 METTL26 MRPS2 NUP210 PRMT1 BIRC5 PFDN2 MLST8 MBD2 XRCC2 ADH5 TXNL4A GMCL1 GNL2 NUDCD1 THAP4 DDX27 ANAPC11 HNRNPAB NUFIP1 ASPM PODXL2 TRIP6 DCLRE1B POLR1A MTDH FCF1 API5 LRRC47 STX10 TXNDC12 KLHL8 UBE3C RPAP1 ALDOA MED22 CYB5B SLC19A1 TDG DNTTIP2 SF3B6 BCCIP LARP1 YBX1 TSR3 CDC20 NOL11 MPV17L2 MTBP SACK1D SBNO1 SLC25A17 PPP5C UAP1 PPP1R14B PPIH LRIG1 UBE2V2 ZNF692 HSF2 PGP RRM1 NUMBL PAICS XRCC5 CHCHD4 KIF22 HCCS COTL1 SNX22 POLE2 TOMM20 C12orf43 TBC1D30 PDK1 GLO1 EEF1B2 CNOT9 ABCE1 MFSD2A AKAP1 LIN28B EMC7 MTPAP AK2 SPCS1 CHAF1A MRPS16 HAX1 MZT1 REXO4 GLRX5 RITA1 IPO7 GTF3C4 GATAD2A MAP3K8 CIP2A XPO1 TEDC2 RPN1 POLR3C CHKA NEK6 EXOSC4 TRIM65 ACAA2 TDP1 POP1 PLAA C21orf58 HSP90AA1 TRIP13 RMI1 SLC7A1 NSA2 METAP1 HNRNPLL NUP37 CWC27 TLCD3A POP4 TTC27 TUBG1 CMTM3 HMGB2 RRP9 ALDH1B1 SLC25A15 EXOSC9 PPP2R2A GOT2 GINS4 MCCC2 TOE1 GRHPR OGDH UBE2K MTIF2 GEMIN2 ZNF232 CCT5 NOC2L RPA2 PGD RUVBL1 PUS7 CEP78 UFD1 OSBPL8 CCDC85B GPN2 PDIA3 IKZF1 BRCA1 SLC25A32 POLR2F TUFM DNAJC2 KPNA3 NUP205 COASY PRDX4 B4GALT2 SORD BAG1 MMS19 HNRNPA2B1 SLC25A10 EXOSC8 SRSF10 MRPL27 CAD SDC1 SPOUT1 SLC43A3 KDM1B GART CARMIL2 TCP1 SETD1A IFT57 FIGNL1 MANF LMAN2 RBM17 CCNA2 FTSJ3 ANP32B SFXN4 SOD2 KLHL18 CHD1 ABCB10 SCARB1 IRF2BP1 NARS1 E2F2 RGL4 CDK2AP1 ALKBH2 TXNL1 PCBP1 FAAP100 ELAC2 TIMM44 DESI1 GRAMD1B ERAL1 OSTC EPRS1 CENPK EIF2B3 UQCC4 FASN URB1 SMARCA5 TSR1 HMBS PMPCA TBCA ATXN10 KRR1 FUS MCM7 RPS7 CAPN15 NDC1 PPTC7 CCDC124 MIX23 HTR3A SLC25A11 FAM168B UTP14A VPS9D1 MRPL57 MTREX KIF11 GORASP2 ZWILCH SEC13 UTP4 ADSS2 PDE12 RFC4 DHX9 EIF4H RNF126 PPIL1 ADAM15 HEG1 USP7 NUDT19 TSR2 HSPBP1 BCKDK DHFR USP39 YTHDF2 CNIH1 TWNK FBXO21 POLA1 ATP13A3 WRAP53 TUBA1C AGO2 THAP7 CEBPD LBR UBA2 ALOX5 BMS1 CCT3 ATP5PF NELFA OPA1 RPLP0 AIFM1 IARS1 XAB2 GEMIN6 MRPL22 CLP1 MRPL18 BOP1 TRIM28 PER2 ATAD2 DCAF13 CCT4 PTGES3 EIF3A TAGLN2 MBD3 ENO2 WDR82 REV1 AP3D1 NT5DC2 RBMX FKBP4 PLEK MRPL16 DARS1 SLC25A33 NSD2 HCFC1 IKBIP LSM1 GTF2E2 CRYBG1 MRPL37 UBE2C E2F4 PRPS2 CCDC47 SETD3 RHBDD3 HNRNPA3 CDC123 CKS1B BYSL TBC1D31 RANBP2 ALG3 TM9SF3 GATC FAH RCL1 MCM2 NUP50 NUCLEOLIN FANCG TMPO APMAP POLR3K GMPPB CLSPN WDR74 RIOK1 HAUS6 SRSF7 ANP32E PSMB1 GCH1 RMDN3 CHCHD2 QDPR GAPDH RWDD1 DPAGT1 PM20D2 UBE2T PARPBP H2AZ1 ERI1 ANKRD13B NDUFA12 MRPL4 HARS1 MRPS10 C5orf34 UQCRFS1 PLK3 RUVBL2 RAI1 VMA12 THOP1 CHEK1 SDE2 WDR3 RHOT2 PTPN11 VKORC1L1 SNRPD3 PSMB5 TSN PSMD12 POLR2B RBM28 RBM25 TBCD KRI1 PSMC4 UBQLN1 MRM3 NDUFS3 CLUH NUDT21 CD320 PCID2 POLR2I NIFK DPH2 CPSF6 DNAJC9 SLC2A1 ASPH GRK6 MELK BTBD1 RRP36 PTMA UBIAD1 UQCRH XPOT EBF1 HAUS8 CACYBP STT3B MAT2A NMD3 FARSA ATG3 SMC3 HNRNPF TTLL12 NDUFS1 DNA2 SNRPB JTB SUGT1 MRPL55 EI24 MPC2 PSMC1 SF3B3 TACC3 SIVA1 ISOC2 NTHL1 POLR2H CCDC86 NCAPH2 DUS3L BUD23 SIGMAR1 BLM LSM10 PDCD2L GINS1 RPS19BP1 EIF5A ELOA PSMB2 ZDHHC18 IPO11 ABCC4 DHX30 ARCN1 NUP88 RRP8 ATP5MK CENPH TXNDC17 TOMM40 LARP1B GTF2A2 NDUFS7 KMT5A HACD2 DPH7 SLC1A5 LYAR SNRPA BTF3 ALDH18A1 SH2B2 ZC3H18 TFB2M FAM162A PSMG4 DIS3 EMC8 SF3B2 USP1 NEURL4 TARS1 LRWD1 MRPS27 DSCC1 WBP11 CCDC59 MRPL9 KLF16 RAD23B SMC2 NUTF2 CD2BP2 C12orf75 MCM10 THOC6 SLC52A2 GMPS CD82 GLOD4 NAA20 CFAP20 NOB1 AIFM2 DNAJC21 NR2C2AP CEP55 COA4 GTF2F2 NCAPH R3HDM1 SMYD5 C9orf78 NAA25 EIF4G1 DVL1 EIF2B5 PTDSS1 MAST2 NOLC1 KAT6B NDUFB9 TMEM70 CCNB1 POLR2D PGM1 ENOPH1 SLC39A4 CDCA2 AHSA1 L2HGDH SLIRP NDUFAF8 SYNGR1 PPP6R1 RPUSD1 TOPBP1 NDUFB6 LRRC45 POLR2J PPIG IDH3B CLPTM1 TASOR2 COPS6 HDAC2 ELOC GINS3 NBEAL2 NUP35 UBE2I SAMD1 TRAIP OXSR1 MTFR2 RANGAP1 G3BP1 NUP58 EIF3M STAT5B NUDC SKA3 UTP18 EIF2B4 TIMM17A ZNF696 HNRNPM BCS1L NTMT1 WDR4 ZNF787 RAP1GDS1 SNAPC1 CASP3 HSPA9 ADK SCCPDH HDGF NCR3LG1 XRN2 PPIB WDR36 NACC1 KLHL23 MYBBP1A SLC6A6 ZNF668 PA2G4 EBNA1BP2 PTER BCL2L12 SNRPE POLR1B MFNG MDN1 SF3B4 URM1 MRPS34 CBFB EIF3K TERT COPS2 SOD1 DHX37 PSMD2 DDB1 POP7 POMGNT2 EFCAB10 NPM1 PRKDC COCH POLQ HSPA8 TFDP1 MRPL21 CYCS CALR PHF10 LSM6 ATP5MC1 DNAAF5 MRPL14 TRAP1 SF3A1 WDR77 NCAPD2 CPSF3 PSMA7 TPI1 CTDP1 EIF5 CMSS1 YARS2 SAP30 AIP PGRMC1 SFPQ USP5 RNPS1 SLC38A1 CLTC C8orf33 METRN EHD3 DLD ADRM1 TRAF4 MAMLD1 PPHLN1 GTF3C6 PIM3 MAMDC4 SNRPD1 USP2 FARSB RBM8A FAM216A GTF3A AFG2B PRMT5 SLC43A1 AP3S1 NFRKB SEH1L ASF1B KIF18B ANKRD27 MIMS1 PDAP1 EIF3B DTX1 ZC3H15 IMMT CEP72 MCM8 NIT2 OAT SKIC8 FNBP1 LRRK1 MCM3 SELENOT ENDOG ZNF777 TYSND1 MALSU1 RFC3 NSUN2 RPL7L1 SIAH2 TRMT11 BRD9 ISCA1 TSLIG3A NAT10 DNAJC8 GSPT1 CDT1 PDHA1 GPR160 RIOK2 PSMD7 NUP160 SUMO1 GCAT POLA2 GTPBP4 EIF3J TOMM70 PBK GCN1 BAG5 CIAPIN1 ZPR1 MEX3D ZNF142 HSP90B1 PSMD3 THAP12 GDE1 SLC39A14 ZNF90 NUP188 NAE1 THUMPD3 CCT7 TIMMDC1 MRPL36 PARG DEK WDR43 RAN FTSJ1 FERMT3 ZNF639 RSL1D1 RPAP3 ILF2 TMEM106C SMS TTF2 C1QBP TACO1 PROSER1 LSM5 ZC3H13 AMH CDKN2AIP AZIN1 ACOT7 TPRN URB2 LONP1 DR1 RECQL4 COA7 TGS1 AEN CRELD2 PTGES2 RFT1 DNAJA1 ATAD3A OSGIN2 FASTKD4 CHAF1B HAUS1 PARP1 MCM4 FUBP1 TMEM69 CNOT12 NAGPA JMJD6 MYBL2 MRPS9 MAP1S MAGOH CNBP USP13 NXT1 AARS1 RFWD3 NUP155 NUP133 CENPW UBQLN2 ANKLE1 TCF3 METTL16 RBBP7 CDH12 LMNB2 SENP3 MIF4GD NUP85 GLS ENO1 CRHBP MACROH2A1 UBE2N PIF1 DDX46 HNRNPR ATP5F1D GPD1L BUB1 IGLL1 SHCBP1 TRUB1 NOP58 PPIF CLINT1 ATPAF1 PELP1 AHCTF1 FANCD2 TXNRD1 NOP56 NADK2 TTI1 TTLL4 ITGB2 GNL3 SBF1 NANS PUS1 TRUB2 TMEM243 SLC25A19 FMO5 TSEN54 DUSP2 MCUB TRIM24 DUT DAZAP1 SNRPC PRDX3 TAF5 POLRMT DTD1 INPP5A TRMT6 NUS1 GFI1 MRTO4 LIG1 GCLM NUP107 UNG MIS18A SRPRB KNSTRN HDLBP FIRRM DDX55 SERBP1 C2CD3 CPLX1 SCAP TFAP4 CREG1 SNU13 FADD YDJC RRP15 HSPD1 AMZ2 DHX34 ELOVL6 SURF4 ODC1 KCTD5 GLUD1 EDC4 HEATR1 G6PD FBL LAS1L LAGE3 NAMPT PGK1 TONSL EIF6 GNB1 EMC1 PHF5A PTRH2 CCNE2 PABPC4 ZMYND19 TMEM109 KCNAB3 PPP1R8 SLC25A13 EIF5AL1 NOL8 CRTAP PDCD11 BTG3 MTHFD1L TAF1A ELOVL5 KIAA1958 NCBP1 PUM3 LSM4 DOHH EFHD2 FAM167A SSB SF3A3 TIMELESS FANCI POLE NDUFV1 ASNSD1 CIAO2A TIMM13 PHB1 PKM CENPV IDH3A GFOD1 APEH ORC1 PALD1 KPNA4 PFN1 NDUFAF2 TMEM161A PFKP BCAS4 NAF1 OXCT1 CDK4 GEMIN4 ATIC CTSC ANXA7 PSMD1 BICDL1 TK1 POLR1F SAC3D1 NFKBIB POLR2E CKS2 STAT5A TRA2B DUS1L SLC25A22 GRWD1 YWHAQ UTP15 ADCY3 ETFA YIF1B ALG8 GPAA1 DBN1 PARK7 WDR62 DTX4 MIEF1 TCEA2 MEST TELO2 ASCC3 NCLN SHQ1 RRS1 RPF1 EIF3D FLAD1 UQCRQ LSM3 UBQLN4 IPO5 UBE2G2 PAWR NOC4L TRMT2A CTPS1 GTF2E1 PMS1 USP14 FOXRED1 WDR90 SDF2L1 IMPDH1 CHORDC1 ILF3 TSFM RIOX2 NOP14 PDSS1 NAA15 SLC9B2 TIMM50 ISG20L2 UTY NEIL3 POLR3H RCC1 DTL UTP3 DUSP12 UQCRC1 MRGBP ORC5 NVL MLH1 TCOF1 SUPV3L1 SET STXBP5 SLC3A2 TKT CALU MYC SDHAF3 NASP MAGOHB LETM1 LCP1 BZW2 MAPKAPK5 PSMB4 JPT1 ATP5F1C VPREB3 PSMD14 XPO6 XPO7 KIF2A DTYMK DDX11 DNAJC11 PLK1 EFTUD2 RTRAF POLD2 SEC23B EIF1AX RLIG1 BRIX1 SMC1A STUB1 NAALAD2 HSF1 E2F3 CENPL SRSF1 ARHGDIA TIMM8B SRRM1 TMEM135 CCDC137 SUPT16H SUCLA2 MPHOSPH10 EXOSC2 GLRX3 WDR5 NUP93 DENND4A FYTTD1 CHID1 NUP98 U2AF2 MCRIP2 FCHO1 MRPL11 IKBKE POLR2C XTBD1 ATP5F1B C9orf40 ANKRD28 RAD23A SLX1B YY1 PPP2R1B LRP8 SLC25A5 TGFBRAP1 MRPL15 UCK2 NCAPG2 PPID GMNN ATP1B3 GNPNAT1 PCCB COX10 SRP72 CENPU MRPL47 PRKCD TIMM8A ARIH2 PIK3R4 LMNB1 PRPF40A ORC3 DCUN1D5 MARS2 DFFA FBXO41 ZBTB2 GRPEL1 TMEM183A HAUS2 NIPA2 PHTF1 HSP90AB1 PEG10 GBE1 TUBA1B DDX1 ZNF367 PDCD5 POLR3E OLA1 MRM2 RBM38 ISYNA1 LRPPRC RAE1 ATP5F1A ZBED4 ESF1 NDUFB2 RTN4IP1 HMGB1 EGLN1 GOT1 CS FKBP5 LPCAT1 UBE2G1 TTI2 TMEM201 CTU1 ATP5PB GTF2H3 TUBA4A FHOD1 TRAF2 PRPF6 COLGALT1 MRPL51 HPRT1 TMEM223 UBE2J2 CWC22 NDUFB10 PSMD6 TBC1D4 ZNHIT6 ITGB3BP TPX2 SLC17A9 DNAJB11 NLN CCDC25 PTBP1 RABEPK HACD3 SMARCA4 CCDC138 KIF2C MTHFD1 RFC5 NUDT16L1 LDHA PSME3 CSTF2 AIMP2 DOT1L TFAM SLC75A1 UBE2S CHTF18 UCHL3 SMIM15 SHMT2 TRMT61A MRPS5 HBS1L MCM5 MRPS35 ATF4 UHRF1 BZW1 ACAP3 HINT1 PEBP1 SUV39H1 FASTKD2 COMTD1 ENTR1 SLC4A7 CDC23 EXO1 PPIA HNRNPU RALY KATNB1 DNAJB1 PSMG3 WDR18 WDHD1 INTS13 ARMC6 PRR7 ASNS METTL13 EYA3 ACD RRP1B CCNE1 EIF3C RBBP4 XPO5 SLC25A4 TFRC YRDC RTN3 PRELID3B SLC35B1 PRR11 DDX56 PLEKHF2 MAFK PAK1IP1 SLC39A8 DDX18 YARS1 EIF4A3 ARPC5L SAFB POLD1 WASF1 SPEN DDX42 ACTL6A TUSC2 SNRPF ACP1 KARS1 CHMP7 NDUFAF4 NHP2 BEND3 TPRA1 GSR DCAF1 DHPS ARID2 PSMC5 DUSP7 SNRNP40 HNRNPA1 PWP1 FCRLB STT3A PPM1G HNRNPL OTUD6B EIF4E SF3A2 PFAS RPUSD2 INTS9 NHERF1 MRPL20 GFM2 TMEM147 KIF20B SLC5A6 MED30 CAND1 BRAT1 RPF2 CMC2 AP3M1 PCMT1 CNOT10 KHSRP MYDGF YAF2 TMEM11 CDCA7 MCAT ATP2A2 GADD45GIP1 CCDC167 GAR1 MRPL39 SLC7A5 PNP VAPA NUDT9 WEE1 YWHAG PLEKHA5 FLNA GTSE1 MEF2C HK1 KPNB1 PES1 ORC4 SNRNP25 DHRS13 TPM4 UTP20 DKC1 HSPA5 ABT1 TIMM23 DDX10 DCUN1D2 SLBP HNRNPD SLC1A4 NOP9 NAA50 CEP85 NAA38 AMD1 MRPS23 ATP5MC3 PRPF19 TMEM160 TACC1 TIMM10 CCT8 TIPIN PSMA8 CCDC34 TMEM203 SLC35F2 PITHD1 MTRR TXN GRK2 MAPK6 TOX2 ELP1 STOML2 PHB2 SNRPB2 TIMCC PITPNB CRYZ PSMC3 ATP6V0A2 BPNT1 DDX51 HOXA7 SLX9 UCHL5 TUBB4B AIMP1 EBPL ECD ASPHD1 PSMB6 SNRNP200 WRN RRP7A RPS27A EIF2B1 DNAAF2 HNRNPK ERH DLGAP5 RIPK2 PGM2 UMPS WDR76 POLDIP2 ACAT1 TRAF3 PRKAR2A DDX3X GPS1 BCAT1 CEND1 PRCC RNASEH1 NSMF PLTP NDUFV2 ATRIP NUF2 RWDD4 CDC6 SAMM50 ARF4 SDHB CHCHD1 PCYT2 EHD1 MRPL35 CDC25A TMEM38A UTP11 VRK1 KIF18A HK2 GRPEL2 EIF5B MAD2L1 CRLS1 RABGGTB UGDH SDHA L3MBTL2 FAM111B TEX10 TBL3 UGGT1 DIAPH1 ACO2 EFL1 MCUR1 NGDN AIRIM LRRC14 SRM BRPF1 RGS8 BID RBM26 BANF1 SAR1A RGS19 NOL10 QSOX2 GCDH PSAT1 CLPP CD81 VDAC1 RFC2 NDUFAF3 METTL5 GPN3 NUDT5 NDUFS6 FBXO5 TRMT1 RAVER1 MAP7D1 POLR1E SYBU SAAL1 CHD4 MMS22L GPI DDX39A RPA3 UBTF STARD7 SNX10 DLST POMP ACTR3B TIFA VDAC2 FBXO45 ZMPSTE24 PMM2 TRMU AGPAT5 TXLNG CAPRIN1 CEBPZ ALYREF HLTF MCMBP C19orf53 MRPL46 MAP4 PSMA5 SFXN1 PRPS1 AHCY PAPOLA TUBGCP4 SLC29A1 NCOA5 XRCC6 TNPO1 SRPK1 BLMH MIXL1 CENPX GPX7 PRMT3 SLC16A1 PAAF1 CCT2 ERLIN1 EIF3I WDR75 AURKA CFAP97 NOL6 VDAC3 FH ICMT ATG101 SNRPA1 RRP12 TAF1D SNRPG TMEM33 DPM1 SYNCRIP PPAT MSH2 DNAJA2 RBM42 EEA1 SRRT SNX5 SFXN2 NPM3 SKP2 UBE2M GIT1 SAPCD2 CCNH COX5A DUS4L PRDX1 RCC1L MRPL3 MCM6 LRRC40 CLASP2 ZNF598 IFRD2 DBF4 INA CARM1 DNAJC15 NUDT15 PDIA6 EEF2KMT MMACHC HNRNPC RBBP8 IARS2 ASB6 RAP1B RARS1 STRAP MRPS30 SSX2IP DDX54 TEDC1 UBL4A EMG1 GGCT ACLY BRMS1 EXOSC7 ARF1 AFMID GPATCH4 PPP1R35 LRR1 MKNK2 SF3B5 AURKB GHITM DDX24 NAA35 TRMT10C POLR3G CDCA4 HMGA1 MEN1 FAM174C ITPRIPL1 SNAPC4 BAZ1B PSMD11 XBP1 PHF19 ZGRF1 AFG3L2 SPRYD7 CDK5RAP1 POLE3 NSUN5 USP10 BAG2 SLF1 RIDA CAMSAP2 NDUFAB1 NDUFS5 PRPF4 CHPF SSRP1 DHX15 IMPDH2 MRPS15 SSNA1

Column: 41467_2023_39990_MOESM6_ESM.xlsx-Fig_6b-Figure_6b
Genes (461): EGLN1 A4GALT TAGLN QSOX1 IL4I1 CABP1 DUSP5 DENND5A EPB41L5 PLEKHA8 C1orf198 PKN3 AGO4 FRMD4A DNAJC22 ANO6 SLC41A2 AMPD3 ARL4C AHDC1 SEMA4F EPN2 FOS PXN CDC42BPG CDC14A HCK MAML3 ANKRD9 YPEL1 GOLIM4 TMOD2 OTULINL PTPRN ADAP2 EGR2 PFKFB3 SRC KANK2 AHRR HABP4 DNMT3B NHSL1 EEIG2 TSC22D3 CYP2W1 VIM NKD1 SPATA20 FLNB TMEM145 POFUT4 CAMSAP3 ARHGAP22 SBF2 GPT TTYH3 POU6F1 GADD45A ID2 FCN1 MAPK13 COL5A1 RRAGD SLC47A1 SLC8A1 SPNS3 STOM SH3RF3 GIPR THBS3 CRACD PBX4 JARID2 C1QTNF6 KDM7A SESTD1 TP53BP2 GALNT6 HIP1 GIPC1 CXCR5 LBH PAK1 MPST CD58 WNT10A PLAUR LCP2 ARFGAP3 STEAP3 DOCK9 ACACB BCL3 TOB1 SDCBP CLIP1 FAM234B NT5DC3 BMP1 CD84 TUBA1A GLIPR2 TXNIP MOV10 S100A4 TRIB1 TMEM63C SLC37A2 CTDSP2 PM20D1 CHI3L2 VDR P4HA1 SH3BP5 ACP6 NFE2L3 GSTA4 KIF13B ULBP1 NBPF19 EGR3 NBPF3 MGAT5B PODXL AGPAT2 TUBB4A ZNRF2 ADAM22 SYTL1 ZHX3 B9D1 SPTBN2 PNPLA7 STX3 NDRG1 LRP11 CAMKK1 DNMT3A HSPB1 NOD1 TENT5C LLGL2 ZYX IQCN ARHGAP18 CPD DSTYK PACS2 RAPGEF2 MYO1G NFATC4 TPM1 FNIP2 NXPH4 TUBB2B KISS1R TCF7L2 LITAF CCDC126 DNAJB13 PPP1R3B AGRN RALB ULK1 BTN2A2 THRA RAB17 OCRL NRN1 FOXP1 H1-10 CKB SLC9A3 INTS3 C5 PTMS VAV3 SCNN1G RGS16 TCL1A ITGA6 SPTBN1 PAPLN CRACR2B SUSD3 JAK1 ATP4A KIF3C BMP7 ZDHHC23 GPC2 TUFT1 CASP10 GMFG VEGFA HELZ2 DYNC2LI1 UBE2Q2 KLF6 NREP ERFE SESN3 MAP3K20 CPED1 GALNT14 SPNS2 NECTIN1 PPFIA4 NOL3 STRIP2 P2RY11 DOCK6 SEMA4B PLCL2 SH3TC1 GALNT2 MNMIP1 ST3GAL5 PHLDB3 ADARB1 GPR160 NDFIP1 WDR54 RCAN3 DMPK RGS1 DYRK3 ST14 SCNN1D ZCCHC24 SCRN1 DDIT4 FAM162A KREMEN2 HES7 SH3PXD2A ORAI3 BTBD9 ANKS6 PMEPA1 CERCAM NAB2 PDP1 ISYNA1 KCNC3 CTNNA1 HLA-B BHLHE40 PRCP TMEM200C YPEL5 DGAT2 CORO1C SLC6A9 TRAF1 FGFR4 IZUMO4 BNIP3L ADGRB2 LAMC1 TBC1D16 OPTN RXRA ABI2 VAMP7 DPY19L1 PARVB JUN MXI1 GOLGA8A GNAL TSPOAP1 AFDN ANO9 TNNT3 PAM RGS2 RUFY3 SLC6A8 SRPK2 TCAF2 FHIP2B PPP1R12B CDK18 TCP11L2 RYBP NATD1 SPR CACNA1S COL4A4 JSRP1 INHBE B4GALT1 ZNF395 DKK1 CAST NRP2 STXBP1 H6PD SLC16A3 LUZP1 ADCY4 TMEM8B SLC22A5 SPINK2 NOTCH2 VLDLR PHC1 ANK2 RNPEP ACO1 SYNPO AGTRAP PPP1R13B CELSR2 LTBP4 CHLSN BATF CCDC50 WASF1 GRID1 RASGRP2 CLEC11A ESAM GPC4 EPHA4 SHANK1 CD63 PRKCB PEAK1 ANXA4 MYBPC2 SERPINB6 NEIL1 SELENON FAM241A PI16 LSM14A GARNL3 KCNN3 TNFRSF10D MELTF MYO6 MTURN KLK1 ASAP3 RHOB RNASET2 KIAA0513 WSB2 SFXN3 CLSTN3 ZBTB20 ADGRE5 SH2D5 CCSAP CD70 PIM1 BCORL1 ILDR1 OVGP1 STX1B NLRX1 SEC16B LAMA5 ADAMTS13 ABCA2 TMEM65 FADS3 SPAG4 OPRL1 PTGS1 PLEKHB1 PARD6G INTS6L SNTB1 NCOR2 CLCN4 CAMSAP2 RALGAPA2 CDKN1A ARID3B CD6 TMEM117 TP53I11 RBFOX2 COL23A1 RCOR2 ASIC1 BBC3 F13A1 DUSP4 DBN1 LDLRAD4 CLIP2 BIN1 SAMD4A CACNA1C DAPK2 EGR1 INPP4A CCDC136 IMPA2 SMAD3 PDZD7 ITGB1 NR4A1 CYSTM1 BNIP3 DGKH MDFIC TTC39C PCOLCE IL10RA GNPTAB CA9 RIMS3 BACH2 FGFRL1 ABTB1 SLC8B1 HPCAL1 ZNF703 SLC30A1 JUND CEMIP2 PDE4D PLXNB1 AMN RGS9 PTPN12 ALPK1 LRRC25 ARG2 GPR19 ATP8B3 PGGHG PFKFB4 BLVRB WDFY1 SLC9A5 CACNB3 ADAP1 OSBPL1A GAA CREG1 CHAC1 RFLNB NR4A3 RECK ZNF385A PDE8A CD151 SYNGR3 KIF1B DUSP3 ZFYVE28 LRRC32 CELSR1 ARHGEF11
